Paper: PMC8597422
Source: Rummagene, which extracts columns of genes from supplementary tables. Genes are given as human symbols even where the study used another organism, and not in the table's order.

Column: MD-012-D1MD00218J-s003.xlsx-All_protein_IDs-Gene_names
Genes (659): AARS1, ABCE1, ABCF1, ACAA2, ACACA, ACAT1, ACAT2, ACLY, ACO2, ACOT7, ACP1, ACSL3, ACTL6A, ACTN4, ACTR3, ADH5, ADRM1, ADSL, ADSS2, AHCY, AHSA1, AIFM1, AK2, ALDH16A1, ALDH18A1, ALDH2, ALDH3A2, ALDH5A1, ALDH7A1, ALDH9A1, ALDOA, ANP32A, ANP32B, ANXA1, ANXA5, ANXA6, ANXA7, AP2B1, AP3D1, APEX1, API5, APRT, ARCN1, ARF4, ARHGDIA, ARL3, ARPC1A, ARPC3, ARPC4, ASNS, ATIC, ATP1A1, ATP2A2, ATP5F1A, ATP5F1B, ATP5F1C, ATP5MF, ATP5PB, ATP5PO, ATXN2L, BANF1, BCLAF1, BLMH, BLVRA, BOLA2, BRAT1, BUB3, BZW1, BZW2, C1QBP, CACYBP, CAD, CALR, CAND1, CANX, CAP1, CAPN1, CAPN2, CAPNS1, CAPRIN1, CAPZA1, CAPZB, CBR1, CBX3, CCT2, CCT3, CCT4, CCT5, CCT6A, CCT7, CCT8, CD99, CDC37, CDC42, CDK1, CDK12, CDKN2A, CFL1, CHORDC1, CHTOP, CKAP4, CKAP5, CKB, CLIC1, CLIC4, CLTA, CLTC, CNDP2, CNN3, CNP, COPA, COPB1, COPB2, COPG1, COX5B, COXFA4, CPNE1, CPNE3, CS, CSDE1, CSE1L, CTNNA1, CTSZ, CYB5B, CYB5R3, DARS1, DCD, DDB1, DDX1, DDX17, DDX39B, DDX46, DDX5, DDX6, DEK, DHX15, DHX9, DLAT, DLD, DNAJA1, DNAJA2, DNAJC7, DNM1L, DPP3, DPYSL2, DPYSL3, DRG1, DSG1, DSP, DYNC1H1, ECH1, ECHS1, ECPAS, EEF1B2, EEF1D, EEF1G, EEF2, EFTUD2, EIF2S1, EIF2S2, EIF3A, EIF3B, EIF3D, EIF3E, EIF3F, EIF3G, EIF3H, EIF3I, EIF3K, EIF3L, EIF4A1, EIF4A3, EIF4G1, EIF4H, EIF5A, ELAC2, ELOB, ENO1, EPB41L3, EPRS1, ERH, ESD, ESYT1, ETF1, ETFA, ETFB, EZR, FABP5, FARSB, FASN, FAU, FDFT1, FDPS, FEN1, FKBP1A, FKBP3, FKBP4, FLNA, FLNB, FLOT1, FLOT2, FMR1, FSCN1, FUBP1, G6PD, GALK1, GANAB, GAPDH, GART, GCN1, GDI1, GDI2, GFPT1, GLO1, GLOD4, GLRX3, GMPS, GNAS, GNPAT, GOT1, GOT2, GPI, GPS1, GSR, GSTO1, GSTP1, H4C1, HACD3, HADHA, HARS1, HAT1, HCFC1, HDAC2, HDLBP, HINT1, HK1, HM13, HMGB1, HMGB2, HMGCS1, HNRNPA2B1, HNRNPA3, HNRNPAB, HNRNPD, HNRNPF, HNRNPK, HNRNPL, HNRNPM, HNRNPU, HNRNPUL1, HPRT1, HSD17B10, HSD17B4, HSP90AA1, HSP90AB1, HSP90B1, HSPA4, HSPA5, HSPA8, HSPA9, HSPD1, HSPH1, HYOU1, IARS1, IDH1, IDH3A, IDI1, IGF2BP1, ILF2, ILF3, ILKAP, IMMT, IMPDH2, IPO4, IPO5, IPO7, IQGAP1, IRGQ, IRS4, ISOC1, ISYNA1, JUP, KARS1, KHSRP, KIF5B, KPNA2, KPNB1, KTN1, LANCL1, LARS1, LBR, LCP1, LDHA, LDHB, LRPPRC, LRRC47, LRRC59, LTA4H, LUC7L2, LUC7L3, MAGED2, MAPK1, MAPRE1, MARCKS, MAT2A, MCCC1, MCM2, MCM3, MCM4, MCM5, MCM6, MCM7, MCMBP, MDH1, MDH2, ME2, MPC2, MRPS27, MSH2, MSH6, MSN, MT-CO2, MTA2, MTHFD1, MYBBP1A, MYH10, MYH9, MYL6, MYO6, NAA15, NAP1L1, NARS1, NASP, NAXE, NCBP1, NDUFS1, NME2, NMT1, NONO, NPEPPS, NPM1, NSDHL, NSUN2, NUCLEOLIN, NUDC, NUDT5, NUP155, NUP205, NUP210, NUTF2, OAT, OLA1, OTUB1, P4HB, PA2G4, PABPC4, PAFAH1B1, PAFAH1B3, PAICS, PARK7, PARP1, PC, PCBP2, PCCA, PCNA, PDCD6IP, PDIA3, PDIA4, PDIA6, PEBP1, PELP1, PFAS, PFKL, PFKP, PFN1, PGAM5, PGD, PGK1, PGLS, PGM1, PGM3, PGRMC1, PHB1, PHGDH, PIN4, PITPNB, PKM, PLS3, PNN, PNP, POR, PPA1, PPIA, PPIB, PPM1G, PPP1CA, PPP1CC, PPP2R1A, PPP5C, PRAF2, PRDX1, PRDX2, PRDX3, PRDX4, PRDX6, PREP, PRKDC, PRMT1, PRMT5, PRP4K, PRPF38B, PRPF8, PRPS2, PRPSAP2, PSAT1, PSMA1, PSMA2, PSMA3, PSMA4, PSMA5, PSMA6, PSMA7, PSMB1, PSMB2, PSMB5, PSMB6, PSMC1, PSMC2, PSMC3, PSMC4, PSMC5, PSMC6, PSMD1, PSMD11, PSMD12, PSMD13, PSMD14, PSMD2, PSMD3, PSMD4, PSMD6, PSMD8, PSME1, PSME3, PTBP1, PYGB, RAB1A, RAB5C, RACK1, RAD23B, RAN, RANBP1, RANGAP1, RARS1, RBBP4, RBBP7, RBM39, RCC2, RECQL, REEP5, RNH1, RNPEP, RPA1, RPL10, RPL10A, RPL11, RPL12, RPL13, RPL14, RPL15, RPL17, RPL18, RPL18A, RPL19, RPL21, RPL22, RPL23, RPL24, RPL27A, RPL28, RPL29, RPL3, RPL30, RPL31, RPL32, RPL34, RPL35, RPL35A, RPL36, RPL36A, RPL4, RPL5, RPL6, RPL7, RPL7A, RPL8, RPL9, RPN1, RPS11, RPS12, RPS14, RPS15A, RPS16, RPS17, RPS2, RPS20, RPS23, RPS24, RPS25, RPS27L, RPS28, RPS3, RPS3A, RPS5, RPS6, RPS8, RPS9, RPSA, RRBP1, RRM1, RRM2, RSRC2, RTCB, RTN4, RTRAF, RUVBL1, RUVBL2, S100A11, SAE1, SAMM50, SAR1B, SCRN1, SDHA, SDHB, SEC22B, SEC31A, SEC61B, SERBP1, SERPINB6, SERPINH1, SF3A3, SF3B1, SF3B2, SF3B3, SHMT2, SLC1A5, SLC25A1, SLC25A11, SLC25A3, SLC25A5, SLC25A6, SMC2, SMC4, SND1, SNRNP200, SNRNP70, SPTAN1, SRM, SRP14, SRP68, SRP72, SRRM1, SRRM2, SRSF1, SRSF11, SRSF3, SRSF6, SSB, SSRP1, STAT1, STAT3, STIP1, STRAP, STT3A, SUPT16H, SYNCRIP, TAGLN2, TALDO1, TARDBP, TARS1, TBCA, TBCB, TBCD, TCOF1, TCP1, TECR, TES, TFRC, THOP1, TIMM50, TKT, TLN1, TMEM263, TMEM33, TMPO, TMX1, TNPO1, TOMM40, TPI1, TPM3, TPM4, TPT1, TRAP1, TRIM28, TRIR, TSN, TTLL12, TUBB, TUBB2A, TUBB4B, TUBB6, TUFM, TWF1, TXN, TXNDC5, TXNL1, TXNRD1, TYMS, U2AF1, U2AF2, UBA1, UBA2, UBE2L3, UCHL1, UNC45A, UPF1, UQCRC1, UQCRC2, UQCRQ, USP14, USP5, USP7, VAPA, VARS1, VAT1, VCL, VCP, VDAC1, VDAC2, VDAC3, VIM, VPS29, VPS35, VPS4B, WARS1, WDR1, XPNPEP1, XPO1, XPO5, XRCC5, XRCC6, YARS1, YBX1, YWHAB, YWHAE, YWHAG, YWHAH, YWHAQ, YWHAZ

Column: MD-012-D1MD00218J-s002.xlsx-Time-Gene_names
Genes (648): AARS1, ABCE1, ABCF1, ACAA2, ACACA, ACAT1, ACAT2, ACLY, ACO2, ACOT7, ACSL3, ACTL6A, ACTN4, ACTR3, ADH5, ADSL, ADSS2, AGPS, AHCY, AHSA1, AIFM1, AK2, ALDH16A1, ALDH18A1, ALDH2, ALDH3A2, ALDH5A1, ALDH7A1, ALDH9A1, ALDOA, ANP32A, ANP32B, ANXA1, ANXA5, ANXA6, AP2B1, APEX1, API5, APRT, ARCN1, ARF4, ARHGDIA, ARPC1A, ARPC3, ASNS, ATIC, ATP1A1, ATP2A2, ATP5F1A, ATP5F1B, ATP5F1C, ATP5MF, ATP5PB, ATP5PD, ATP5PO, ATXN2L, BANF1, BCLAF1, BLMH, BLVRA, BOLA2, BRAT1, BUB3, BZW1, BZW2, C1QBP, CAD, CALR, CAND1, CANX, CAP1, CAPN1, CAPN2, CAPNS1, CAPRIN1, CAPZA1, CAPZB, CBR1, CBX3, CCT2, CCT3, CCT4, CCT5, CCT6A, CCT7, CCT8, CDC37, CDC42, CDK1, CDK12, CDKN2A, CFL1, CHORDC1, CKAP4, CKAP5, CKB, CLIC1, CLIC4, CLTA, CLTC, CNDP2, CNN3, COPA, COPB1, COPB2, COPG1, COPS2, COX5B, CPNE1, CPNE3, CS, CSDE1, CSE1L, CTNNA1, CTSZ, CYB5B, CYB5R3, DARS1, DCD, DDB1, DDX1, DDX17, DDX39B, DDX46, DDX5, DDX6, DEK, DHX15, DHX9, DLD, DNAJA1, DNAJA2, DNAJC7, DNM1L, DPP3, DPYSL2, DPYSL3, DRG1, DSP, DYNC1H1, ECH1, ECHS1, ECPAS, EEF1B2, EEF1D, EEF1G, EEF2, EFTUD2, EIF2S1, EIF2S2, EIF3A, EIF3B, EIF3D, EIF3E, EIF3F, EIF3G, EIF3H, EIF3I, EIF3K, EIF3L, EIF3M, EIF4A1, EIF4A3, EIF4G1, EIF4H, EIF5A, EIF5B, ELAC2, ELOB, ENO1, EPB41L3, EPRS1, ERO1A, ESD, ESYT1, ETF1, ETFA, ETFB, EWSR1, EZR, FABP5, FARSB, FASN, FAU, FDFT1, FDPS, FEN1, FKBP1A, FKBP3, FKBP4, FLNA, FLNB, FLOT1, FLOT2, FMR1, FSCN1, FUBP1, G6PD, GALK1, GANAB, GAPDH, GART, GCN1, GDI1, GDI2, GFPT1, GLO1, GLOD4, GLRX3, GMPS, GNAS, GNPAT, GOT1, GOT2, GPI, GPS1, GSR, GSTO1, GSTP1, H4C1, HACD3, HADHA, HARS1, HAT1, HCFC1, HDAC2, HDLBP, HECTD1, HINT1, HK1, HM13, HMGB1, HMGB2, HMGCS1, HNRNPA2B1, HNRNPA3, HNRNPAB, HNRNPD, HNRNPF, HNRNPK, HNRNPL, HNRNPM, HNRNPU, HNRNPUL1, HPRT1, HSD17B10, HSD17B4, HSP90AA1, HSP90AB1, HSP90B1, HSPA4, HSPA5, HSPA8, HSPA9, HSPD1, HSPH1, HYOU1, IARS1, IDH1, IDH3A, IDI1, IGF2BP1, ILF2, ILF3, IMMT, IMPDH2, IPO5, IPO7, IQGAP1, IRGQ, IRS4, ISOC1, ISYNA1, JUP, KARS1, KHSRP, KIF5B, KPNA2, KPNB1, LANCL1, LARS1, LBR, LCP1, LDHA, LDHB, LRPPRC, LRRC47, LRRC59, LTA4H, LUC7L2, LUC7L3, MAGED2, MAPK1, MAPRE1, MARCKS, MAT2A, MCCC1, MCM2, MCM3, MCM4, MCM5, MCM6, MCM7, MCMBP, MDH1, MDH2, ME2, MPC2, MPDU1, MRPS27, MSH2, MSH6, MSN, MT-CO2, MTA2, MTHFD1, MYBBP1A, MYH10, MYH9, MYL6, MYO6, NAA15, NAP1L1, NARS1, NASP, NAXE, NCBP1, NDUFS1, NHLRC2, NME2, NMT1, NONO, NPEPPS, NPM1, NSDHL, NSUN2, NUCLEOLIN, NUDC, NUDT5, NUP155, NUP205, NUP210, NUTF2, OAT, OLA1, OTUB1, P4HB, PA2G4, PABPC4, PAFAH1B1, PAFAH1B3, PAICS, PARK7, PARP1, PC, PCBP2, PCCA, PCNA, PDCD6IP, PDIA3, PDIA4, PDIA6, PEBP1, PELP1, PFAS, PFKL, PFKP, PFN1, PGAM5, PGD, PGK1, PGLS, PGM1, PGM3, PGRMC1, PHB1, PHGDH, PITPNB, PITRM1, PKM, PLS3, PNN, PNP, POR, PPA1, PPIA, PPIB, PPM1G, PPP1CC, PPP2R1A, PPP2R2A, PPP5C, PRAF2, PRDX1, PRDX2, PRDX3, PRDX4, PRDX6, PREP, PRKDC, PRMT1, PRMT5, PRP4K, PRPF38B, PRPF8, PRPS2, PRPSAP2, PSAT1, PSMA1, PSMA2, PSMA3, PSMA4, PSMA5, PSMA6, PSMA7, PSMB1, PSMB2, PSMB5, PSMB6, PSMC1, PSMC2, PSMC3, PSMC4, PSMC5, PSMC6, PSMD1, PSMD11, PSMD12, PSMD13, PSMD14, PSMD2, PSMD3, PSMD4, PSMD6, PSMD7, PSMD8, PSME1, PSME3, PTBP1, PYGB, RAB1A, RAB5C, RACK1, RAD23B, RAN, RANBP1, RANGAP1, RARS1, RBBP4, RBBP7, RBM39, RCC2, REEP5, RNH1, RNPEP, RPA1, RPL10, RPL10A, RPL11, RPL12, RPL13, RPL14, RPL15, RPL17, RPL18, RPL18A, RPL19, RPL21, RPL22, RPL23, RPL24, RPL27A, RPL28, RPL29, RPL3, RPL30, RPL31, RPL32, RPL34, RPL35, RPL35A, RPL36, RPL36A, RPL4, RPL5, RPL6, RPL7, RPL7A, RPL8, RPL9, RPN1, RPS11, RPS12, RPS14, RPS15A, RPS16, RPS17, RPS2, RPS20, RPS23, RPS25, RPS27L, RPS28, RPS3, RPS3A, RPS5, RPS6, RPS8, RPS9, RPSA, RRM1, RRM2, RSRC2, RTCB, RTN4, RTRAF, RUVBL1, RUVBL2, S100A11, SAE1, SAMM50, SAR1B, SDHA, SDHB, SEC61B, SERBP1, SERPINB6, SERPINH1, SF3A3, SF3B1, SF3B2, SF3B3, SHMT2, SLC1A5, SLC25A11, SLC25A3, SLC25A5, SLC25A6, SMC4, SND1, SNRNP200, SNRNP70, SNRPD2, SRM, SRP14, SRP68, SRP72, SRRM1, SRRM2, SRSF1, SRSF11, SRSF3, SRSF6, SRSF7, SSB, SSRP1, STAT1, STAT3, STIP1, STRAP, STT3A, SUPT16H, SYNCRIP, TAGLN2, TALDO1, TARDBP, TARS1, TBCA, TBCB, TBCD, TCOF1, TCP1, TECR, TES, TFRC, THOP1, TIMM50, TKT, TLN1, TMEM263, TMEM33, TMPO, TMX1, TNPO1, TOMM22, TOMM40, TPI1, TPM3, TPM4, TPT1, TRAP1, TRIM28, TRIR, TSN, TTLL12, TUBB, TUBB2A, TUBB4B, TUBB6, TUFM, TWF1, TXN, TXNDC5, TXNL1, TXNRD1, TYMS, U2AF1, U2AF2, UBA1, UBA2, UBE2L3, UCHL1, UNC45A, UPF1, UQCRC1, UQCRC2, UQCRQ, USP14, USP5, USP7, VAPA, VARS1, VAT1, VCL, VCP, VDAC1, VDAC2, VDAC3, VIM, VPS29, VPS35, VPS4B, WARS1, WDR1, XPNPEP1, XPO1, XPO5, XRCC5, XRCC6, XRN2, YARS1, YBX1, YWHAB, YWHAE, YWHAG, YWHAH, YWHAQ, YWHAZ

Column: MD-012-D1MD00218J-s002.xlsx-Conc_MT16-205_30nM_3h-Gene_names
Genes (1012): AAMDC, AARS1, AASDHPPT, ABCE1, ABCF1, ABCF2, ACAA2, ACACA, ACADSB, ACADVL, ACAT1, ACAT2, ACBD3, ACIN1, ACLY, ACO2, ACOT7, ACP1, ACSL3, ACTB, ACTN1, ACTN4, ACTR1A, ACTR2, ACTR3, ADAR, ADH5, ADK, ADRM1, ADSL, ADSS2, AFG3L2, AGPS, AHCY, AHNAK, AHSA1, AIF1L, AIFM1, AK2, AKR1A1, AKR1B1, ALDH18A1, ALDH1A2, ALDH1B1, ALDH2, ALDH3A2, ALDH5A1, ALDH7A1, ALDH9A1, ALDOA, ANP32A, ANP32B, ANXA1, ANXA11, ANXA5, ANXA6, ANXA7, AP1B1, AP1M1, AP2B1, AP2M1, AP3B1, AP3D1, APEX1, API5, APRT, ARCN1, ARF4, ARF5, ARHGDIA, ARHGEF1, ARL6IP4, ARPC1A, ARPC2, ARPC3, ARPC4, ASNS, ATAD3A, ATIC, ATP1A1, ATP2A2, ATP5F1A, ATP5F1B, ATP5F1C, ATP5PB, ATP5PD, ATP5PO, ATP6V1A, ATP6V1B2, ATXN10, ATXN2L, BAG6, BANF1, BCAP31, BCLAF1, BLMH, BLVRA, BLVRB, BOLA2, BRAT1, BUB3, BZW1, BZW2, C11orf98, C1QBP, C1orf35, CACYBP, CAD, CALD1, CALR, CALU, CAND1, CANX, CAP1, CAPN1, CAPN2, CAPNS1, CAPRIN1, CAPZA1, CAPZB, CARS1, CASP3, CBR1, CBX3, CCAR2, CCT2, CCT3, CCT4, CCT5, CCT6A, CCT7, CCT8, CDC37, CDC42, CDK1, CDK12, CDK5, CDKN2A, CDO1, CDS2, CENPV, CERS2, CFL1, CHCHD3, CHD4, CHORDC1, CIAPIN1, CKAP4, CKAP5, CKB, CLIC1, CLIC4, CLPTM1, CLTA, CLTC, CLUH, CMPK1, CNDP2, CNN3, CNP, COASY, COPA, COPB1, COPB2, COPG1, COPS3, COPS6, CORO1C, COX5A, COX5B, COXFA4, CPNE1, CPNE3, CPPED1, CPSF6, CRYZ, CS, CSDE1, CSE1L, CSNK2B, CTBP2, CTNNA1, CTNNAL1, CTNNB1, CTPS1, CTSZ, CTTN, CUL1, CUL4B, CWF19L1, CYB5B, CYB5R3, CYC1, CYFIP1, DARS1, DBNL, DCD, DCPH1, DCTN1, DCXR, DDB1, DDOST, DDX1, DDX17, DDX46, DDX5, DDX6, DEK, DENR, DHX15, DHX9, DIAPH1, DLD, DLST, DNAJA1, DNAJA2, DNAJB1, DNAJC7, DNAJC9, DNM1L, DNM2, DPP3, DPP9, DPYSL2, DPYSL3, DPYSL5, DSP, DTYMK, DUT, DYNC1H1, DYNC1I2, DYNC1LI1, ECH1, ECHS1, ECI1, ECI2, ECPAS, EDC4, EEF1B2, EEF1D, EEF1G, EEF2, EFTUD2, EIF2AK2, EIF2B4, EIF2S1, EIF2S2, EIF3A, EIF3B, EIF3D, EIF3E, EIF3F, EIF3G, EIF3H, EIF3I, EIF3J, EIF3L, EIF3M, EIF4A1, EIF4A3, EIF4G1, EIF4G2, EIF4H, EIF5, EIF5B, ELAC2, ELAVL1, ELOB, ELOC, ENAH, ENO1, EPB41L2, EPB41L3, EPHX1, EPRS1, ERH, ERO1A, ESYT1, ETF1, ETFA, ETFB, EWSR1, EZR, FABP5, FAM120A, FANCD2, FANCI, FARSA, FARSB, FASN, FAU, FDPS, FEN1, FHL1, FIS1, FKBP1A, FKBP3, FKBP4, FLNA, FLNB, FLOT1, FLOT2, FMR1, FN3KRP, FSCN1, FUBP1, FUBP3, FUS, FXR2, G3BP1, G6PD, GALK1, GANAB, GAPDH, GAPVD1, GART, GCLM, GCN1, GDI1, GDI2, GFPT1, GLO1, GLOD4, GLRX3, GLS, GMPS, GNAS, GNL1, GOPC, GOT1, GOT2, GPHN, GPI, GPS1, GRHPR, GRPEL1, GSK3A, GSR, GSTO1, GSTP1, GTF2I, H1-2, H4C1, HACD3, HADHA, HADHB, HARS1, HAT1, HCFC1, HDAC2, HDGFL2, HDLBP, HIBCH, HINT1, HK1, HLCS, HM13, HMGB2, HMGB3, HMGCS1, HMOX2, HNRNPA0, HNRNPA2B1, HNRNPA3, HNRNPAB, HNRNPC, HNRNPD, HNRNPDL, HNRNPF, HNRNPH1, HNRNPK, HNRNPL, HNRNPM, HNRNPU, HNRNPUL1, HP1BP3, HPRT1, HSD17B10, HSD17B4, HSDL2, HSP90AA1, HSP90AB1, HSP90B1, HSPA14, HSPA4, HSPA4L, HSPA5, HSPA8, HSPA9, HSPD1, HSPH1, HUWE1, HYOU1, IARS1, IARS2, IDE, IDH1, IDH3A, IDH3B, IDI1, IGF2BP1, IGF2BP3, ILF2, ILF3, ILKAP, IMMT, IMPDH2, IPO11, IPO4, IPO5, IPO7, IPO9, IQGAP1, IRGQ, IRS4, ISYNA1, IVD, JUP, KARS1, KHDRBS1, KHSRP, KIF1B, KIF2A, KIF5B, KIFBP, KLC1, KLC4, KPNA2, KPNA3, KPNB1, KRT2, KTN1, LANCL1, LAP3, LARS1, LASP1, LBR, LCP1, LDHA, LDHB, LIG3, LMAN1, LONP1, LRPPRC, LRRC47, LRRC59, LRRFIP1, LTA4H, LUC7L, LUC7L2, LUC7L3, MAGED2, MAP4, MAPK1, MAPRE1, MARCKS, MAT2A, MATR3, MAVS, MCCC1, MCM2, MCM3, MCM4, MCM5, MCM6, MCM7, MCMBP, MDH1, MDH2, ME1, ME2, METAP2, MIF, MMUT, MPC2, MPI, MPST, MRPL35, MRPS27, MRPS34, MSH2, MSH6, MSN, MT-CO2, MTCH2, MTHFD1, MTHFD1L, MTREX, MYBBP1A, MYG1, MYH10, MYH9, MYL6, MYO6, NAA10, NAA15, NAMPT, NAP1L1, NAP1L4, NARS1, NASP, NAXE, NCBP1, NCKAP1, NDC1, NDC80, NDUFA5, NDUFS1, NDUFV1, NHERF1, NHLRC2, NIBAN1, NIT1, NIT2, NMT1, NNT, NONO, NPEPPS, NPM1, NRDC, NSDHL, NSF, NSUN2, NT5DC1, NUCLEOLIN, NUDC, NUDT5, NUF2, NUMA1, NUP153, NUP205, NUP214, NUP88, NUP93, NUTF2, OAT, OLA1, OSBP, OTUB1, OXCT1, P4HA1, P4HB, PA2G4, PABPC1, PABPC4, PACSIN2, PAFAH1B1, PAFAH1B2, PAFAH1B3, PAICS, PAIP1, PAK2, PARK7, PARP1, PC, PCBP1, PCBP2, PCCA, PCCB, PCMT1, PCNA, PCYT2, PDCD6IP, PDHA1, PDHB, PDIA3, PDIA4, PDIA6, PDLIM1, PDS5A, PEBP1, PELP1, PEPD, PFAS, PFDN2, PFDN5, PFKL, PFKM, PFKP, PFN1, PGAM5, PGD, PGK1, PGLS, PGM1, PGM2, PGM3, PGP, PGRMC1, PHB1, PHGDH, PHPT1, PIN1, PIN4, PITPNA, PITPNB, PITRM1, PKM, PLAA, PLS3, PMPCA, PNN, PNP, POR, PPA1, PPIA, PPIB, PPIH, PPM1G, PPME1, PPP1CA, PPP1CB, PPP2R1A, PPP2R5D, PPP3CA, PPP5C, PRAF2, PRDX1, PRDX2, PRDX3, PRDX4, PRDX6, PREP, PRKDC, PRMT1, PRMT5, PRP4K, PRPF19, PRPF40A, PRPF6, PRPF8, PRPS2, PRPSAP2, PSAT1, PSIP1, PSMA1, PSMA2, PSMA3, PSMA4, PSMA5, PSMA6, PSMA7, PSMB1, PSMB2, PSMB3, PSMB5, PSMB6, PSMB7, PSMC1, PSMC2, PSMC3, PSMC4, PSMC5, PSMC6, PSMD1, PSMD10, PSMD11, PSMD12, PSMD13, PSMD14, PSMD2, PSMD3, PSMD4, PSMD6, PSMD7, PSMD8, PSMD9, PSME1, PSME2, PSME3, PSMG1, PTBP1, PTGES3, PTPA, PTPN11, PTRH2, PUF60, PYGB, PYGL, RAB10, RAB14, RAB1A, RAB21, RAB5C, RAB7A, RAB8A, RABL6, RACK1, RAD23B, RAN, RANBP1, RANBP2, RANBP3, RANGAP1, RARS1, RBBP4, RBBP6, RBBP7, RBM12, RBM25, RBM39, RCC2, RDH11, RDX, RECQL, REEP5, RFC2, RNGTT, RNH1, RNPEP, RNPS1, RO60, RPA1, RPA2, RPA3, RPL10, RPL10A, RPL11, RPL12, RPL13, RPL13A, RPL14, RPL15, RPL17, RPL18, RPL18A, RPL19, RPL21, RPL22, RPL23, RPL23A, RPL24, RPL27, RPL27A, RPL28, RPL29, RPL3, RPL30, RPL31, RPL32, RPL34, RPL35, RPL35A, RPL36, RPL36AL, RPL37, RPL38, RPL4, RPL5, RPL6, RPL7, RPL7A, RPL8, RPL9, RPLP2, RPN1, RPS10, RPS11, RPS12, RPS14, RPS15A, RPS16, RPS17, RPS18, RPS19, RPS2, RPS20, RPS23, RPS24, RPS25, RPS27, RPS28, RPS3, RPS3A, RPS4X, RPS5, RPS6, RPS6KA3, RPS8, RPS9, RPSA, RRBP1, RRM1, RSRC2, RTCB, RTN4, RTRAF, RUVBL1, RUVBL2, S100A11, SAE1, SAMHD1, SAMM50, SAR1A, SARNP, SARS2, SART3, SBDS, SCAF1, SCAMP2, SCFD1, SCP2, SCRN1, SDHA, SDHB, SEC13, SEC22B, SEC23A, SEC24C, SEC31A, SEC61B, SEPTIN11, SEPTIN7, SEPTIN9, SERBP1, SERPINB6, SERPINH1, SF1, SF3A1, SF3A3, SF3B1, SF3B2, SF3B3, SFPQ, SFT2D3, SFXN1, SHMT2, SHTN1, SKP1, SLC1A5, SLC25A1, SLC25A11, SLC25A13, SLC25A3, SLC25A5, SLC25A6, SLC3A2, SLC7A5, SLFN11, SLIRP, SMARCA5, SMARCC2, SMC1A, SMC2, SMC3, SMC4, SND1, SNRNP200, SNRNP70, SNRPD2, SNX6, SOAT1, SOD2, SON, SPAG9, SPTAN1, SPTBN1, SRI, SRM, SRP14, SRP54, SRP68, SRP72, SRPK1, SRPRA, SRRM1, SRRM2, SRRT, SRSF1, SRSF11, SRSF3, SRSF5, SRSF6, SRSF7, SSB, SSRP1, STAT1, STAT3, STIP1, STOML2, STRAP, STT3A, STX12, SUCLA2, SUMO1, SUPT16H, SURF4, SYNCRIP, SYNGR2, TACC2, TAGLN2, TALDO1, TARDBP, TARS1, TBC1D15, TBCA, TBCB, TBCD, TCERG1, TCOF1, TCP1, TECR, TES, TFRC, THOP1, THRAP3, TIAL1, TIMM50, TJP2, TKT, TLN1, TMEM205, TMEM263, TMEM33, TMPO, TMX1, TNPO1, TOMM40, TOMM70, TOR1AIP1, TPD52L2, TPI1, TPM3, TPM4, TPT1, TRA2B, TRAP1, TRIM25, TRIM28, TRIP13, TRIR, TSLIG3B, TSN, TSR1, TTLL12, TUBB, TUBB2B, TUBB4B, TUFM, TXLNA, TXN, TXNDC17, TXNDC5, TXNL1, TXNRD1, TYMS, U2AF2, U2SURP, UBA1, UBA2, UBA6, UBAP2L, UBE2I, UBE2L3, UBE2M, UBE2V1, UBL4A, UCHL1, UCHL3, UCHL5, UFC1, UGGT1, UGP2, UMPS, UNC45A, UPF1, UQCRC1, UQCRC2, UQCRQ, USO1, USP14, USP5, USP7, VAPA, VARS1, VAT1, VBP1, VCL, VCP, VDAC1, VDAC2, VDAC3, VIM, VPS26A, VPS29, VPS35, VPS4B, WARS1, WDR1, WDR18, WNK1, XPNPEP1, XPO1, XPO5, XPO7, XPOT, XRCC5, XRCC6, XRN2, YARS1, YBX1, YTHDF2, YWHAB, YWHAE, YWHAG, YWHAH, YWHAQ, YWHAZ, ZC3H4, ZMPSTE24, ZNF207, ZYX
